Paper: PMC3842991
Source: Rummagene, which extracts columns of genes from supplementary tables. Genes are given as human symbols even where the study used another organism, and not in the table's order.

Column: 3634.nxml--Gene
Caption: S, G2, G2/M, M/G1; Figure 1; Spellman et al., 1998; Whitfield et al., 2002. **Table 1**  Sample periodicity scores from selected cell cycle–regulated genesSHISA3PIF1KIF20APLK1CCNB1CCNE1CENPE1PCNACITBRCA1PRIM1E2F1
Genes (11): BRCA1, CCNB1, CCNE1, CIT, E2F1, KIF20A, PCNA, PIF1, PLK1, PRIM1, SHISA3
